Gene lists read by software from the paper's tables and supplementary files (Rummagene). Names were converted to human gene symbols, whatever the organism studied; row order is not kept.

Genes (10): ATP5PF F10 F11 F12 F2 F3 F5 F7 F8 F9
Column: 12903_2025_Article_7193.nxml-Table_1-Number

Paper: PMC12625300
